Paper: PMC11376996
Source: Rummagene, which extracts columns of genes from supplementary tables. Genes are given as human symbols even where the study used another organism, and not in the table's order.

Column: 15mjms3104_oa.nxml-Table_1-Code_used; 15mjms3104_oa.nxml-Table_3-Instrument; 15mjms3104_oa.nxml-Table_5-Instruments
Genes (17): ADCY1 ADCY2 ADCY3 ADCY4 ADCY5 ADCY6 ADCY7 ADCY8 ADCY9 C12orf57 C2 C3 C4A C5 C6 C7 C9
